Paper: PMC5622313
Gene lists read by software from the paper's tables and supplementary files (Rummagene). Names were converted to human gene symbols, whatever the organism studied; row order is not kept.

Column: fmed-04-00154.nxml--Gene
Caption: addition to confirming the role of TERT at 5p15, MUC5B at 11p15, and the 3q**2**  Common variants in idiopathic pulmonary fibrosis (IPF)IL1RNIL8FAM13ATLR3TERTHLA-DRB1DSPOBFC1MUC5BMUC2TOLLIPATP11AMDGA2MAPTSPPL2CDPP9TGFB1
Genes (17): ATP11A, CXCL8, DPP9, DSP, FAM13A, HLA-DRB1, IL1RN, MAPT, MDGA2, MUC2, MUC5B, SPPL2C, STN1, TERT, TGFB1, TLR3, TOLLIP
